Paper: PMC10343069 (part 2 of 2)
Gene lists read by software from the paper's tables and supplementary files (Rummagene). Names were converted to human gene symbols, whatever the organism studied; row order is not kept.

Column: pgen.1010508.s009.xlsx-Sheet1-Unnamed_9
Genes (1156): MLKL, CARF, SHISA5, FAIM, CELSR2, IFI44, INPP4B, DPYSL2, CBR3, IFNGR2, IQGAP2, COCH, RPL6, FBXW4, LDLR, RRM2, ABLIM1, KRI1, SFMBT1, CALHM3, DDI1, HKDC1, MORC2, SUMO1, PMP22, GRIA2, MTAP, SYNE2, CD55, CIB2, WDFY2, MRPS6, WNT2B, MAPRE3, STRADB, ISM1, ZEB2, PRMT9, RUNX1, DDX31, TBC1D2B, SYPL2, PDGFC, GPR61, TP53INP2, FRAT1, KPNB1, HIPK3, SORT1, RABAC1, SMNDC1, PDZD7, ANKS1B, CDKN2D, MAL, KCTD10, RCAN1, NRG1, ZNF439, ICOS, CCR1, ALPK1, MXI1, CD28, APOL3, NCAM1, CAB39, ILF3, CABIN1, PTPRK, CLC, FAM177B, MAP3K8, FUZ, SMARCB1, GPN3, EPSTI1, ALS2, ICAM1, TMEM209, BSND, RAPH1, HLX, SAMD9L, NOL7, ITSN1, MED22, MED25, ELAVL3, TSGA13, DYNC1LI1, RHOB, PRAG1, WDR47, MTX1, EML4, KBTBD3, PPTC7, DPYD, EDNRA, IRAG1, FLACC1, SP8, FGF8, SARDH, IFNA10, PSMA5, DENND4B, ANKRD55, EPS8L3, RNF144A, GCM2, SFTPD, CTSO, RRP12, RPS12, PCED1B, WTAP, CACNA1E, ARPC3, TPPP3, NPM3, TCF7L2, TBPL1, ZNF22, CA2, AP1M2, HECTD4, SLC39A1, PIK3CB, TAAR5, DZIP3, GALK1, EMP3, DHX34, LAG3, CMKLR1, ALDH2, SVIL, ANXA5, SH3RF2, GRB10, ACVR1, PLAAT4, DNAH14, EFNA1, NBEAL1, BCL2, GZMH, SLK, TGIF1, FAXDC2, MMD, UBE2A, ANXA2, VAMP1, SLC5A3, FLAD1, EPB41L3, DONSON, PLIN2, SLC22A1, CFAP45, CHRNA3, SH2D1B, IFNA7, TMED1, NPY2R, CYTH1, MFSD1, GRK3, FAM222A, CD7, ZNF683, RBBP8, IRF4, TNFRSF14, MAK, CREB3L4, CNIH3, RSPH3, CYP20A1, CALHM1, PTPN4, FOS, TOX2, TLR5, ZFHX3, CTLA4, LGALS3BP, VAMP5, SMPD3, TRIM8, PDCD1LG2, STAT4, SLC22A2, EBF1, IFNA1, CARM1, SMO, PSME1, KLF4, APBA2, CLDN18, RAPGEF2, SLC16A10, CD79A, ANXA1, PSRC1, MDFIC, APCDD1, CCDC50, PLPP3, ADGRE1, CPA4, WDR19, CYP1B1, UPP1, TAAR6, CD274, ATP5MK, TMC6, CHST15, JCAD, ACAT2, PRSS23, JUN, TCL1A, RGS2, MAPK14, LDLRAP1, CRYBB1, SNX13, SLC8B1, GUCY1A1, PLD1, RASSF5, PMVK, ZBTB7B, CUEDC2, SNX20, GGT5, TSPAN16, IFNA16, OAS1, RITA1, PBXIP1, STXBP5, MAS1, WDFY1, ADTRP, SPC24, SERPINE2, CASP5, CXCL10, SLC44A2, CPA2, TESPA1, P2RY14, AGPAT4, LPCAT2, BANK1, SHC1, CDKN2A, DNAL4, UBAP2L, ELOVL2, SPATS2L, IFNA17, POLR1F, FNDC1, DNM2, PPAN, GSDMD, MMP9, VPS9D1, NOL4L, SLC29A1, CACNA1I, TAF5, A4GNT, SUSD2, ICAM3, SURF4, OAS2, TAAR8, MTPAP, LAMA5, TUBA1A, GTF3C5, SLC39A8, IFI44L, LPA, TAF13, AGK, CFAP276, SH3PXD2A, RAD9B, S100A10, OLFM2, NRP2, SLC10A7, RPGR, DOCK6, DSTN, FAM171A1, NME9, GRPEL2, TMBIM6, MS4A1, SLC2A12, CLIC6, MSL2, IDH3A, KANK2, RET, PTPN11, MMP10, PHOSPHO1, FCER2, ATP6V1C1, SMC3, MAST1, NHSL2, KIF3B, PAX5, PSMB3, TAF1A, OXER1, XPC, PLEKHB1, IL6R, STKLD1, C19orf38, DBH, IGF2R, BCR, ESYT3, KLHL3, BTN3A3, DERL3, PDCD11, TPST2, PPM1F, CARD16, LAMTOR5, VPS37C, CENPU, XRN1, TYK2, STAG1, ADAM15, NOLC1, DZIP1L, SWAP70, TMED3, COL19A1, FZD7, ATP2B4, CHAF1B, SREBF1, SSMEM1, TRAFD1, TSC22D1, TCTN1, CATSPERT, GRAMD1C, TEDC1, TNFSF4, GRIA4, TBC1D9, ZNF70, EPRS1, SERTAD2, CHRNB2, FDX2, FANCA, SURF1, GFOD1, PPRC1, CCDC191, INO80D, GSTM2, ANTXR2, ZNF296, CDCA7, MAP4K1, AHNAK, S100A13, DHRS3, IL18BP, HBQ1, NSMAF, PNLDC1, TNFRSF25, ITGB8, TTC21A, PMEPA1, CNIH4, RCAN3, TMEM200A, NAA25, TCL1B, CYP2S1, EEIG2, PHACTR1, CUX2, TRIM46, KLRB1, SHE, MYBL1, STRIP2, SLC22A17, BEST1, PDE4A, ZNF32, IFNW1, HIPK2, C21orf140, POC5, SLC12A6, TMEM184C, TMEM144, GCNT2, VSIG10, CARNS1, ZNF653, IFT38, IL10RB, CACFD1, C12orf76, VTI1A, GTF3C4, ADAR, B3GAT1, RSPH14, SNRPD3, JUND, SRC, PIGB, IFNA21, MARK1, RAB11A, F12, OTOF, C1orf115, GPSM2, RASGEF1A, LGALS1, ARMC8, SELENOS, MMP13, MAP3K4, LTAP1, DYNC2I2, CUEDC1, PITX3, SMARCA4, HIPK1, SFXN2, CPPED1, FBLN7, RGL4, WSB2, TM9SF4, PLCG1, CEP70, SPRY2, RASAL1, CRYZL1, IREB2, CRIP1, LHFPL7, OGA, PCGF6, GAS7, BAIAP2, ZNF438, SUFU, EFNA4, CCDC97, GSTO2, TRIM21, ACSBG1, BMPR2, PARP3, BFSP1, HTRA1, UBA7, GNAI3, SMIM13, FGG, RSBN1, MSANTD4, SCARF1, FCGR1A, NUB1, SH3GLB1, CAPN8, GUCD1, PDE7B, RIPK2, SH3BGRL2, MBD4, ANKRD34C, ARL3, CARD18, RTBDN, ENTREP3, SPIDR, UBASH3A, TAGAP, RAB11FIP5, ZNF239, SEL1L3, CEBPE, NUP210L, SQLE, ACP5, GABARAPL1, PRPF38B, SLC68A1, TMEM71, MRPS22, STX7, SLC2A6, ARHGEF40, DHRS9, SLC31A2, CSF1, SGCE, TSPAN18, PDLIM1, TTC7A, COPG2, PGD, ZNHIT6, MSRB2, AS3MT, FOXL2, LYZL2, HBM, TAAR2, MYMK, ZCCHC14, CASP4, SLC15A4, TNFRSF13B, KLHDC10, ANAPC7, PSME2, TCF3, RAVER1, MYLIP, ADAM28, UBE3B, DENND2D, ATG4D, TPM3, CASP1, LEF1, TNFRSF13C, PACSIN2, GRINA, GFUS, IFNAR1, PARP14, SUSD4, MS4A4A, GSTT2, TIPARP, ACCS, NR3C2, TAPBPL, TXNDC5, BZW2, TMEM204, DUSP22, TMEM72, BLK, HYKK, FAM241B, CD99, KLHL14, VCPIP1, KCNE1, BBIP1, STRIP1, FBXL15, DDIT4, SWSAP1, BTLA, S100A4, FOXL2NB, EZR, LDHB, MTSS1, HABP2, RASGRF1, CRPPA, SETD4, PTGS2, ZNF117, TSPAN13, INKA2, TMEM50B, B4GALT4, DOCK9, TMEM167B, ADRB2, BAIAP3, INA, GBF1, ECT2, TCP1, KEAP1, SRBD1, CXCL12, ELOF1, SIGLEC6, LMCD1, PYGO2, C1QB, PLBD2, NRF1, TMEM43, IL2RB, GBGT1, RNF141, C4BPA, CPSF7, OBP2B, ELOVL3, TOP6BL, ZDHHC1, HDAC9, IFNE, DDT, ERFE, AGR3, FGA, MIA3, TTC29, WDR12, SLC22A3, GSTM4, OBSCN, LAMC1, ANGPTL6, CHRNB4, TBC1D31, FOXN4, TRPC1, ZGLP1, CPVL, GBP1, KLF14, ECSIT, C11orf24, MXD1, IFNA4, ELAPOR1, PRKCA, NR4A2, P2RY11, USP24, NUAK1, OXNAD1, APOL2, ICAM2, ZMIZ1, SH2B3, MAP7, ZDHHC6, DUSP18, CFH, CEL, EDC4, SMIM34, HAX1, S1PR5, LDB1, PARM1, GSTO1, IL18RAP, FCGR2B, IL12RB2, CNNM2, DNAJC5, INSIG1, IL15RA, KLRF1, ASPHD2, EHD1, FAM163B, PROK1, VAV2, STAT5A, FAM53B, RNGTT, LENEP, CHCHD10, CXCL9, AMIGO1, WEE1, GSTM5, MMP3, KRAS, PRKN, AQP10, BRD3, STXBP3, UBE2J1, PRR23A, FNDC7, CLDN14, SLC20A1, NLRC5, SOD2, GSTM3, ACAD10, CTSH, ANKRD28, GPR65, OSBPL10, ATF7IP, RALGDS, FCRL5, PDCD4, AASDHPPT, CRACDL, MEF2C, DCST2, EFNA3, PSMB10, ADAMTS7, ZNF827, KDM2A, TMEM116, ATP5PO, TMEM106B, PGLYRP1, CYFIP2, CPA5, FYB1, IDS, IQCN, SNX2, MS4A7, HHIPL2, PNPLA6, EMP1, SIRPG, DUSP10, F13A1, CD22, RAP2A, SFR1, FCRLA, ANKMY2, CRYBA4, CD6, LMNA, DBR1, DUSP3, RAB13, GBP2, EPHX2, C22orf15, ZNF337, RIPOR2, PNOC, DAB1, ICA1L, LRRFIP1, PRR23C, KIAA1671, CCND2, FAM216A, HVCN1, PLG, ITGA5, VPS29, ARK2C, NPY4R, MACF1, TCF4, DYRK1B, ZG16B, NUMA1, COLQ, MS4A6A, TCP11L2, C10orf95, VPREB3, ERVFRD-1, TLX1, SYT17, NFKB1, MYL2, PPP4R1, YIPF2, SLC35D1, IPCEF1, PLRG1, STN1, PEA15, BATF2, FERD3L, FOSB, CD69, MRPL18, ATXN2, LY6E, NEURL1, RASGRF2, FRMPD3, INPP1, LTBP3, NFKB2, CFAP43, DPP4, IL11RA, WDR26, BRAP, TBC1D7, SECTM1, SMKR1, MAP9, LPGAT1, PRSS33, ASGR2, QKI, TCF21, RHOBTB3, CKB, DEPP1, BPI, GALC, HRK, MEST, TWIST1, ADAMTSL2, RAB3GAP2, TRANK1, PSD, NOP58, MAPKAPK5, RABGAP1L, AHCYL1, GLRB, KRTCAP2, CHKB, RASSF4, COBLL1, TMCC2, CAVIN2, PRR23B, GSTT1, CD83, COL17A1, ALOX5, VCAN, SRRD, SPDYC, GIMAP6, HS3ST1, RBM47, TIMM29, CYP17A1, NR1H3, CALHM6, ALDH1A1, TMEM237, AXIN2, ANG, EPHA1, PIK3R1, BTN3A1, NT5C2, QTRT1, LAP3, RPL7A, SULF2, DOCK10, OPRL1, PSMA4, IRF5, ICAM4, DCST1, EXOC6, WWP1, MPP4, REC8, FLVCR2, EIF3G, PRKCSH, SDSL, PHETA1, MOB2, AGR2, WBP1L, GUCY1B1, SLC30A10, GSN, FAR2, GPBAR1, TREM1, IDO1, MORF4L1, TSC22D3, GSTM1, ZDHHC23, OTUD4, TSPAN2, CKS1B, ETV7, MINDY1, HPS6, CHRNA5, S100A14, ADAMTS13, SURF2, CNTNAP2, PPP1CC, RPEL1, ZDBF2, PARP9, TMEM205, RAB20, YWHAH, DNAJB5, MUC1, KCNN3, BROX, S100A16, NOD2, NELL2, DYSF, MACC1, CHCHD7, DNAJA4, SLC7A6, GSAP, RFX2, CD58, SIRT5, ZC3HC1, EFHC1, SHOC2, PTPRM, CR2, TMX4, TIMM10, BCL11A, GASK1B, CCDC85C, NUMB, RGS18, LSM6, ERP29, CALHM2, KARS1, AMPD2, EPG5, PGS1, THBS3, BCL11B, CDKN2B, VNN2, HPS4, GIMAP5, EFHD2, TDRD10, PACRG, AK5, GALNT12, KCNH8, PDGFD, BLNK, NT5E, ATP8B2, NFIX, DCLK2, IFNA14, CYB561D1, AHR, MYB, LBR, RALGPS2, IFNA5, ARHGAP10, KCNJ15, DISP1, TMEM131L, DNMT1, PLPPR2, CDK15, UBE2Q1, SPARC, WHRN, ATP2B1, LRAT, MZB1, KIAA2012, KCNIP2, CTNNA1, SPART, SCAMP3, MCTP1, FAM117B, ACTR1A, LRRC75B, S100A3, AIM2, TSPAN33, SGSM1, LMTK2, TMEM170B, TMEM11, IRF8, JMJD1C, ANGPTL8, RELL1, SCRN1, IFNA6, SUSD3, SLC2A11, FBLN5, LGALS12, REXO4, ZNF485, ABI2, FGB, CAPN2, MMP11, LDB2, KCNMA1, RGS9, ELAVL2, TAGLN2, EDN1, WARS1, TAAR1, YWHAQ, GPR162, KRT86, TXK, SERPING1, ALX3, SKIC8, DPM3, IL18R1, CD46, CTDP1, STAT1, SURF6, DYNC2H1, RMDN3, ATXN7L2, RUBCNL, SLC50A1, CBR1, ETFDH, UCP2, GNAT2, CASP12, TRAK1, ELMOD2, RGL3, HOOK1, JAML, IL1RAP, OMA1, LRIG1, KLHL9, CD79B, SOX8, SMIM11, TP53BP2, GGT1, ANXA4, ITM2C, MYBPHL, KLF6, TMEM61, CRABP1, C4orf46, CXCR5, CEP41, AIDA, UBE2L6, CTSG, POLA2, SFXN3, GLB1L2, ABCG1, HERPUD1, KCNE2, SH2D7, TRAK2, SLC18B1, TNFRSF17, MCOLN3, CD8A, HAPLN3, TMEM51, MCL1, CTSA, MRAS, KAZALD1, HNRNPF, REELD1, TECTB, DBN1, SETBP1, POLD3, DCUN1D5, ADORA2A, HIVEP1, GADD45B, ITK, BORCS7, CYB561, C12orf75, PATJ, ARMH3, CNTNAP3, ALDH8A1, UPB1, JCHAIN, MKLN1, WSCD2, ARB2A, AKR1C3, VIM, IFNLR1, SPECC1L, SQOR, C4orf51, ZNF69, BHLHE40, SASH1, GBP5, MINAR1, GPR19, NCAPG, RAB36, LEPROTL1, TNFSF8, MTMR10, TUBB6, PRPS1L1, WIPI1, POLB, UBE2H

Column: pgen.1010508.s006.xlsx-Sheet1-Unnamed_1
Caption: identified using all three methods. For a complete list of prioritised genes refer to **S6 Table**  A list of prioritized genes by functional mapping in the discovery GWAS of psycho-cardiometabolic multimorbidity.(XLSX)  Click here for additional data file
Genes (190): KLHL9, CDK5RAP3, TTLL6, HNF1A, FPGT-TNNI3K, GLYCTK, LHX8, SPPL3, IFNA16, CAMKK2, TBKBP1, SP6, MTAP, MAK, MBD4, VAV2, PTGER3, IFNA14, ATP5MC1, PACRG, PHACTR1, DBN1, HOXB3, BPI, HBQ1, PHF14, IFNW1, SCRN1, HOXB6, PLIN2, SPIDR, DYNLL1, ACADM, THSD7A, SPRED1, IGF2R, CFAP251, CDKN2A, MSI1, ACADS, HOXB2, ZNF652, MMP9, SLC2A6, UNC119B, NGFR, ELOVL2, TCF4, MORN3, ZRANB2, ACAT2, IFNA21, DBH, SNF8, REXO4, SIRT5, HOXB1, SCIN, BRD3, PLA2G1B, CEL, GTF3C5, MRPL10, SIRT4, P2RX4, PDK2, QKI, GCM2, DSC2, DDX31, TRIAP1, PNLDC1, PHB1, NFE2L1, SURF4, ADAMTSL2, CTDP1, CACFD1, IFNA1, IFNA10, WTAP, SNX11, GBGT1, EDN1, TNNI3K, NEGR1, SARDH, CRYZ, SIAH2, SURF1, TCP1, MAP3K4, MYMK, FAM163B, P2RX7, KCNH7, TMEM204, SPOP, KDM2B, UBE2Z, IFNA5, HOXB13, BLK, ETV1, SKAP1, IFNA4, PHOSPHO1, PXN, SRSF9, SLC22A1, SURF2, GFOD1, HOXB5, SCRN2, MAS1, GATC, GNGT2, KPNB1, C12orf43, GCN1, CDKN2B, SP2, VWDE, SETD1B, CTH, RHOF, OASL, COX6A1, RPL7A, SLC22A3, POP5, NXPH3, LPA, ADTRP, IFNE, B4GALNT2, CTSG, IFNA7, PRR15L, GIP, IFNA17, CDH23, AGPAT4, FNDC1, ARL4A, ELAVL2, PGD, OBP2B, GTF3C4, GCNT2, STKLD1, HOXB8, TYW3, CABP1, ARB2A, SURF6, TMEM170B, LRRIQ3, RALGDS, FPGT, CIT, HIVEP1, PLG, IFNA6, HOXB7, IGF2BP1, SLC22A2, MRPL18, CBX1, BICDL1, SMIM13, HOXB9, CALCOCO2, PSMD9, NOL7, ERVFRD-1, RNF10, ABI3, COQ5, PRAC1, COPZ2, MLEC, HOXB4, PNPO, PRKN, ADAMTS13, TMEM106B, MED22, ZNHIT6, LRRC53

Column: pgen.1010508.s006.xlsx-Sheet1-Unnamed_2; pgen.1010508.s006.xlsx-Sheet1-Unnamed_9
Genes (193): CEL, DDX31, COX6A1, SIAH2, PHOSPHO1, SIRT5, HOXB9, THSD7A, COQ5, KDM2B, CFAP251, MAP3K4, SIRT4, SPIDR, CIT, TCP1, HOXB6, ABI3, MMP9, MRPL18, IFNA4, SURF4, MLEC, CDKN2A, HOXB2, SURF1, GTF3C4, P2RX7, DYNLL1, IFNA10, SLC22A3, ARB2A, DBH, NEGR1, PRKN, IGF2R, GTF3C5, ACADS, SPOP, PDK2, IFNW1, SARDH, SMIM13, NOL7, PHACTR1, STKLD1, KPNB1, SCRN1, MYMK, CTDP1, SNF8, SURF2, C12orf43, PNPO, HOXB5, CDKN2B, ADTRP, GFOD1, PLA2G1B, TMEM204, LRRIQ3, PRAC1, OASL, BLK, CACFD1, RHOF, KLHL9, PLG, GCN1, LPA, VWDE, TBKBP1, HOXB4, IFNA16, MRPL10, VAV2, ADAMTS13, BPI, IFNA17, PGD, GCNT2, ELAVL2, SETD1B, HOXB7, MED22, SP6, NGFR, TBC1D7, GCM2, FPGT-TNNI3K, IFNA6, ACADM, CDH23, AGPAT4, LHX8, SRSF9, IFNE, EDN1, POP5, ZRANB2, CTH, IFNA14, RALGDS, PRR15L, REXO4, TRIAP1, SLC22A1, ERVFRD-1, FPGT, SP2, SCIN, MSI1, QKI, GIP, IFNA1, UBE2Z, TYW3, HOXB8, HOXB1, TMEM106B, HNF1A, LRRC53, ZNF652, MTAP, ELOVL2, SPPL3, CAMKK2, GNGT2, PACRG, PXN, PHF14, PLIN2, GBGT1, MORN3, FAM163B, OBP2B, HOXB3, HBQ1, KCNH7, SNX11, SURF6, RNF10, P2RX4, IFNA7, NXPH3, DBN1, DSC2, CALCOCO2, UNC119B, SLC22A2, HOXB13, PNLDC1, RPL7A, ARL4A, ACAT2, WTAP, PSMD9, TTLL6, GATC, SOD2, PTGER3, ORAI1, SLC2A6, MAK, IGF2BP1, IFNA21, CDK5RAP3, MBD4, TMEM170B, MAS1, NFE2L1, SCRN2, ZNHIT6, BICDL1, TCF4, COPZ2, CRYZ, B4GALNT2, TNNI3K, SPRED1, CBX1, ADAMTSL2, CTSG, ATP5MC1, BRD3, PHB1, GLYCTK, FNDC1, ETV1, IFNA5, SKAP1, CABP1, HIVEP1
